Gene lists read by software from the paper's tables and supplementary files (Rummagene). Names were converted to human gene symbols, whatever the organism studied; row order is not kept.

Genes (59): RGS6, ZFAND3, PLS3, PRDM9, PCDH15, ENTPD5, P3H2, KLF5, TPRG1, ZMAT4, MYC, CA10, NEK11, ERBB2, ERC2, CNTNAP2, RPRD2, RELN, DCC, EPHA6, ZFAT, KLF12, CSMD3, CDH7, TP63, DMD, MSX2, PTPRN2, NLGN1, BBS9, HMGA2, ERBB4, MYO16, ZNF33B, MAPK10, HS3ST4, TAFA5, FGF13, PARD3B, DLG2, DUSP6, PDE4D, RAD51B, PROX1, LINGO2, CPNE8, MACROD2, FHIT, TNIK, SPOCK3, SEMA3D, CNTNAP5, IGF1, LRP1B, ARAP2, FOXP2, POU5F1B, CHL1, CADM2
Column: 40364_2022_Article_428.nxml--Gene
Caption: adjacent host genomic structural variation have been confirmed in HPV-positive cervical cancer cell lines. HPV**1**  Summary of high-frequency disrupted genes by HPV integration in cervical cancerMACROD2FHITPOU5F1BLRP1BRAD51BKLF12KLF5HMGA2ERBB2DMDMAPK10MYCDLG2LEPREL1CASC8aTP63ENTPD5PARD3BPVT1aSEMA3DZFAND3FOXP2PAKNTAFA5TPRG1ARAP2BBS9CHL1CNTNAP2AGTR2,CADM2CDH7CPNE8DCCDUSP6EPHA6HS3ST4TEKT4P2aMSX2NEK11PCDH15PLS3PRDM9ZNF33BIGF1CNTNAP5ERC2FGF13LINGO2RPRD2MYO16PTPRN2RELNRGS6SPOCK3ZFATCSMD3ERBB4CA10PDE4DNLGN1PROX1ZMAT4TNIK

Paper: PMC9670454
